Paper: PMC8722270
Source: Rummagene, which extracts columns of genes from supplementary tables. Genes are given as human symbols even where the study used another organism, and not in the table's order.

Column: v1.xml-Table_1-Prixfixe_gene
Genes (23): ACMSD, ARG2, AVP, DLG2, FBXL5, GPNMB, HIP1R, HLA-DRB5, LAMP3, LGALS3, LRRK2, MAPT, PLEKHJ1, PRSS8, RAB29, RGS10, RIT2, SIPA1L2, SLC49A3, SNCA, SPATA19, STBD1, STK39

Column: v1.xml-Table_2-Gene
Genes (5): GPNMB, HIP1R, SPATA19, STBD1, STK39
